Source: Rummagene, which extracts columns of genes from supplementary tables. Genes are given as human symbols even where the study used another organism, and not in the table's order.

Genes (7): TNNT2, SPP1, PCNA, CEND1, KDM1A, CDH5, GAPDH
Column: thnov15p6313s1.pdf-0-Antibody

Paper: PMC12159839
